Paper: PMC7005018
Gene lists read by software from the paper's tables and supplementary files (Rummagene). Names were converted to human gene symbols, whatever the organism studied; row order is not kept.

Column: 41598_2020_58242_MOESM2_ESM.xlsx-Complete_Genome-Mutations; 41598_2020_Article_58242.nxml--Gene
Caption: Supp Table 3
Genes (5): KRAS SOS1 LZTR1 PTPN11 RAF1
